Gene lists read by software from the paper's tables and supplementary files (Rummagene). Names were converted to human gene symbols, whatever the organism studied; row order is not kept.

Genes (19): KDM4C, KDM5A, KDM6A, KDM4A, KDM2B, KDM3A, KDM1B, KDM3B, KDM2A, KDM5B, KDM1A, KDM5D, KDM4D, KDM5C, KDM4E, KDM4B, KDM6B, KDM8, KDM7A
Column: 10238_2025_1910_MOESM2_ESM.xlsx-SheetName-symbol

Paper: PMC12644136
